Source: Rummagene, which extracts columns of genes from supplementary tables. Genes are given as human symbols even where the study used another organism, and not in the table's order.

Genes (9): AMBP B2M CCN2 HAVCR1 LCN2 TFF3 TIMP1 UMOD VEGFA
Column: dddt-9-3191.nxml--Biomarker
Caption: the percent of values below the lower limit of quantification (LLOQ), is displayed in **Table 2**  Assay sensitivityHV with stabilizerA1MB2MCalbindinClusterinCTGFCreatinineCystatin-CGSTαKIM-1MicroalbuminNGALOsteopontinTHPTIMP-1TFF3VEGF

Paper: PMC4482374
